Paper: PMC10993521
Gene lists read by software from the paper's tables and supplementary files (Rummagene). Names were converted to human gene symbols, whatever the organism studied; row order is not kept.

Column: 13071_2024_6257_MOESM1_ESM.xlsx-A-Unnamed_3; 13071_2024_6257_MOESM1_ESM.xlsx-B-Unnamed_3
Genes (53): ABCA1 ABCA3 ARF1 ARF6 ARRDC1 CAPN1 CHMP3 CHMP5 CHMP6 DIAPH3 FLOT1 FLOT2 HGS IST1 LITAF LTA4H MAPK3 MVP MYLK3 NPC1 NPC2 OSBP PARP4 PLD2 PLSCR2 PLSCR3 ROCK1 ROCK2 S1PR1 S1PR3 SDC1 SDCBP SGMS2 SMPD1 SMPD2 SMPD3 SPHK2 STAM STAM2 STAMBP STX1A STX5 SYT1 TEP1 TSG101 VAMP3 VAMP7 VPS25 VPS28 VPS36 VTA1 YBX1 YKT6

Column: 13071_2024_6257_MOESM1_ESM.xlsx-A-Unnamed_6
Genes (44): ARF1 ARF6 CAPN1 CHMP3 CHMP4A CHMP5 CHMP6 DIAPH3 FLOT1 FLOT2 HGS IST1 LITAF LTA4H MAPK3 MVP MYLK3 NPC1 NPC2 OSBP PARP4 PDCD6IP PLD2 ROCK1 ROCK2 SDC1 SDCBP SGMS2 SMPD2 SPHK2 STAM STAMBP STX1A STX5 SYT1 TSG101 VAMP3 VPS25 VPS28 VPS36 VPS4A VTA1 YBX1 YKT6
